Paper: PMC11877619
Gene lists read by software from the paper's tables and supplementary files (Rummagene). Names were converted to human gene symbols, whatever the organism studied; row order is not kept.

Column: TASN_17_2440299.nxml-Table_1-Gene
Genes (13): HSPA1A CHL1 VEGFA KLF7 STMN2 PTEN NGF CREB1 STAT3 BDNF ATF3 GAP43 GDNF
